Paper: PMC12153128 (part 7 of 9)
Gene lists read by software from the paper's tables and supplementary files (Rummagene). Names were converted to human gene symbols, whatever the organism studied; row order is not kept.

Column: 10020_2025_1266_MOESM7_ESM.xlsx-cluster10-genes_no_LOC
Genes (158): LAPTM5, UGCG, PTP4A2, PTPRE, IL6R, RGS10, CTSS, FKBP5, HLA-DMB, EMP3, TIPARP, PSTPIP1, BAZ1A, ARHGDIB, ARPC3, PYCARD, NAAA, TYROBP, JPT1, H3-3B, CYBB, INPP5D, UCP2, SRSF5, MAP3K2, PACSIN2, ATP6V1E1, CXCL8, RAC2, HSPA5, BASP1, TENT5A, CTSC, NLRP3, EIF1, AIF1, BIRC3, SAT1, PMAIP1, DDIT4, PABPC1, DOCK2, LAT2, PLEK, NFKB1, PTGER4, CORO1A, REL, SERPINB1, CYBA, CYRIB, SDCBP, LYN, ALOX5AP, MAN2B1, MAPK6, SLC2A6, HERPUD1, NRROS, EIF5, APBB1IP, ANXA1, ARPC2, RASGEF1B, CD53, PLAUR, SOAT1, FTH1, ADGRE5, CFD, CKB, CREM, NFKB2, PIK3AP1, CDKN1A, MPEG1, METRNL, FCER1G, OAZ1, CSF2RA, RAP1B, DOCK10, TNFRSF1B, PSMB9, STK10, IRF8, BTG1, DUSP6, ST8SIA4, HSPH1, ATP2B1, MAP2K3, PKIB, EMILIN2, HCLS1, CMTM7, PLBD1, CD74, WAS, CAPG, FERMT3, MAPKAPK2, RGS1, KCTD12, CXCL16, LTC4S, EIF4A1, DENND4A, TLR2, NIBAN1, ACSL4, NFKBIZ, NFKBID, CD44, SRGN, NFKBIA, CCL3, LITAF, SAMSN1, FNBP1, MCL1, RASSF5, PTPRC, IL2RG, CD83, CSRNP1, CD37, ARPC1B, DUSP2, COTL1, ODC1, HLA-DMA, GMFG, RAB32, PARVG, TNIP1, LCP1, TNFAIP8, CD86, TNFAIP3, LCP2, FTL, BCL2A1, B2M, GPX1, GPR183, FYB1, CYTH1, IL1A, SPI1, EFHD2, PTPN18, CSTB, ZC3H12C, C5AR1, PSAP, NOCT, EDEM1

Column: 10020_2025_1266_MOESM7_ESM.xlsx-cluster11-gene
Genes (107): UBL4A, NDC80, PRDX4, ASPM, CKS1B, KNL1, TOP2A, MND1, DUT, HMGN2, ATAD2, CENPA, MKI67, DIAPH3, KIF20A, GMNN, PCNA, ANP32E, PTTG1, AURKB, DEPDC1, NCAPD3, PHGDH, RAD21, SAE1, ECT2, MNS1, H2AZ1, PRC1, RNASEH2C, KIFC1, CKAP2L, FTL, KNSTRN, BANF1, NUCKS1, ARHGAP11A, DLGAP5, MAD2L1, TUBB6, CDCA2, NUSAP1, CENPW, CIT, H3-3B, CCNA2, SMC4, CDKN3, TMPO, NCAPG, RACGAP1, UBE2T, CDC20, AURKA, HMGB2, CDCA3, CBX5, UHRF1, PCLAF, LMNA, CKAP5, ANLN, TYMS, NUF2, SHCBP1, PIMREG, BIRC5, BUB1B, KIF11, CLSPN, MIS18BP1, UBE2C, PTMA, DEK, TUBB, SNRPD1, PTN, CENPK, UBE2S, KIF20B, BUB1, CENPF, CENPN, TTK, CMC2, CKAP2, CALM3, EZH2, KIF4A, PBK, KIF2C, NRM, KIF23, HMMR, SMC2, KIF22, FBXO5, HMGB3, TPX2, EMP3, CCNB2, STMN1, KIF15, CENPE, SPC24, LMNB1, SRSF7

Column: 10020_2025_1266_MOESM7_ESM.xlsx-cluster11-genes_no_LOC
Genes (121): CIT, TMPO, AURKB, NRM, CDC20, STMN1, CENPW, BANF1, KNSTRN, H2BC1, HMGB2, HMMR, PTN, KIF20B, KIF4A, CALM3, NUCKS1, TYMS, KNL1, UBE2C, AURKA, CENPF, CENPN, CLSPN, KIF11, ANLN, ANP32E, ECT2, NUSAP1, H3-3B, BUB1, DEK, EZH2, SHCBP1, CKS2, RAD21, HMGB1, CENPK, UHRF1, CMC2, KIF2C, PBK, H1-10, PRC1, H1-3, SAE1, MNS1, PHGDH, DUT, H1-4, CDKN3, H1-5, GMNN, DEPDC1, CKAP2L, SPC24, BIRC5, HMGN2, PTMA, NUF2, KIFC1, KIF20A, CKAP2, EMP3, FBXO5, CBX5, RNASEH2C, NCAPG, H1-2, TTK, MAD2L1, SKA2, H2AZ2, PCLAF, PTTG1, H2AC20, NCAPD3, SNRPD1, H2AZ1, BUB1B, CDCA2, MND1, LMNA, UBE2T, TUBB, CCNB2, CDCA3, SMC2, DLGAP5, KIF22, CKS1B, PRDX4, PIMREG, ATAD2, TOP2A, DIAPH3, CKAP5, TPX2, MKI67, CENPA, SMC4, FTL, LMNB1, TUBA1B, TUBB4B, TUBB6, TUBA1C, MIS18BP1, PCNA, ASPM, KIF15, NDC80, HMGB3, UBL4A, CCNA2, CENPE, ARHGAP11A, SRSF7, UBE2S, KIF23, RACGAP1

Column: 10020_2025_1266_MOESM7_ESM.xlsx-cluster12-gene
Genes (370): TJP1, CDC42EP1, NXT1, GASK1B, MVB12A, MAD2L1, AFAP1L1, CD99, NUCKS1, SMAD1, SNRK, DTNBP1, NREP, DOCK9, CAV1, DLGAP5, ERG, SMC4, SYNE2, TAMALIN, TCF4, RRM2, ARAP3, UBE2C, PTPRM, CALM3, ANP32E, FILIP1, CMTM3, CAVIN3, KIF20A, ARHGEF15, CORO2B, TACC1, SPARCL1, CNTLN, FZD4, CDKN2C, BCL6B, N4BP3, EHD4, TTK, KIF23, CDCA3, CLEC14A, HTRA1, RIPOR1, SUZ12, RRM1, CKS1B, TEK, SIPA1, RASGRP3, GFOD2, TRIM37, SNRPD1, MEIS2, SEC14L1, AKT3, HELLS, ELMO1, IFITM3, BUB1B, CLSPN, BTBD7, PRC1, RAPGEF5, CCNB2, PDE3B, TBX3, FBXO5, CD1D, LMNB1, MEF2C, EPAS1, MBNL2, ACOT7, GNAI2, TTC9, PECAM1, CENPN, PEA15, B2M, RANBP1, HHEX, THSD1, EZH2, CD34, WARS1, ETS1, GARRE1, KRT10, HMMR, NUSAP1, RGL1, MRTFB, LDB2, CENPA, ADGRL4, MAOA, UBE2S, MAP3K11, CYYR1, SHE, UBALD2, PLEKHA1, ZEB1, NCALD, SMC2, ACSL4, ADGRL2, IFNGR1, ASF1B, SNAP23, NCKAP5, MND1, MAP7D3, TSPAN18, MKI67, FAM110D, ITGA6, ASPM, VRK1, ATAD2, KIF4A, MCM7, UHRF1, DTL, YWHAH, BIRC5, PYGO2, TM4SF18, ARHGEF3, CALM1, SCARF1, SMAGP, MDK, PEAR1, AHR, MANSC1, RACGAP1, ARHGDIB, KIF5B, CKAP5, SLK, PLEKHG1, HEG1, FAM124B, GYPC, LXN, SMC1A, USHBP1, LUZP1, BRCA2, KLF2, CENPF, GPIHBP1, ITGA5, DPYSL3, JCAD, TUBB6, VAV3, COL4A1, CLEC2D, CCDC34, TMPO, NCAPG, CENPW, PSMA7, HSPA12B, FLI1, NRM, ABCG2, KNSTRN, EVL, KDR, LBR, EFNA1, TMEM88, USP1, HS2ST1, CNKSR3, MMRN2, TYMS, TAPBP, DEPDC1, SH3GLB1, CDC25B, MAPRE2, ECE1, NCAPG2, HDAC7, MAP1B, PFN1, SPTBN1, RGCC, CENPE, FSCN1, HMGN2, NDC80, ITM2B, PCLAF, CIP2A, ITGA1, PTBP3, UACA, YES1, MIS18BP1, PRKCH, SCARB1, RALB, IVNS1ABP, CIT, AURKB, LIFR, STMN1, HOPX, NOTCH1, SEPTIN10, KNL1, MCM4, CLIC2, CDK2AP1, PTPRB, KPNB1, PLK2, KIF22, AFF3, ECSCR, RAD21, MYO6, IFNAR1, ANLN, KPNA2, EDNRB, RAMP2, CKAP2, PSMB9, MSN, H2AZ1, NCAPD3, PTMA, PCNA, ARPC5L, MFNG, MYZAP, HPGD, LRRC8C, ARHGAP29, FABP5, BUB1, CLEC1A, SPC24, NRP1, ITGA2, PAM, CDC42EP3, FAM43A, ST3GAL2, ITPRIPL1, TPX2, SMC3, RBP1, TNFSF10, NUF2, PLVAP, KIF20B, VWA5A, ARHGAP18, CAV2, PPP2R5A, CREB5, HSPB1, MPZL1, FAM13C, PALMD, CBX5, RDX, RPS6KA3, PDGFD, TPM3, PCDH17, SSH2, GGH, CAVIN2, COL18A1, SOX17, ENG, CALCRL, LMO2, REEP3, DEK, KIT, VIM, FOXF1, KITLG, ARHGDIA, KIF15, KIF11, HMGB3, PRDX1, NR5A2, KIFC1, RGS3, BAG3, ELK3, THBD, ECT2, LAPTM5, CEP55, IFI6, ROCK2, QKI, COL15A1, DIAPH3, COTL1, HNRNPA3, RASIP1, TOP2A, TUBB, UBE2T, DTYMK, GNG11, CDH5, YWHAB, DPP4, NIN, ARMCX1, HMGB2, CCDC85B, SPARC, RALGDS, LPAR6, ZFP91, RHOA, PDGFB, CCNA2, S1PR1, CLEC3B, PTTG1, PRIM1, AP1S2, ILDR2, DUT, EGFL7, DNMT1, ST8SIA4, CNN3, CHD7, CARHSP1, CENPK, PRDM1, SNRPB, WEE1, TM4SF1, HECW2, CD200, ROBO4, N4BP1, TPBG, ADGRF5, SEMA6A, PSMB10, MCM6, CTNND1, NID1, EMCN, RNF38, GULP1, ACVRL1

Column: 10020_2025_1266_MOESM7_ESM.xlsx-cluster12-genes_no_LOC
Genes (390): CALM3, EHD4, CDKN2C, B2M, NDC80, PSMB9, TBX3, ACSL4, PLEKHA1, SNRK, VWA5A, TEK, CDCA3, MYO6, KNL1, RALGDS, MAP3K11, EDNRB, YES1, ELMO1, ECE1, KITLG, MKI67, KIF11, SCARF1, THSD1, SCARB1, ITGA5, RPS6KA3, COTL1, THBD, SNAP23, RRM1, CKS2, SH3GLB1, CKAP5, TPBG, ITGA1, CLEC1A, CENPW, ARHGAP29, TMEM88, ANLN, KIF4A, LIFR, CD200, LAPTM5, CAVIN2, AKT3, SMC2, ADGRF5, NUF2, VIM, TACC1, NREP, TJP1, ITGA2, RAD21, SMAGP, TPM3, NCAPD3, ECSCR, GASK1B, DTNBP1, ACOT7, ANP32E, EZH2, CDH5, NRP1, CIT, HS2ST1, SMAD1, H2AZ2, FAM43A, TYMS, ABCG2, KIF23, CENPA, CIP2A, ARHGDIA, MAD2L1, ELK3, MMRN2, MSN, ILDR2, TTC9, COL4A1, HHEX, FLI1, RDX, TM4SF18, MEIS2, UBE2T, HMGN2, ZFP91, HECW2, AHR, CLEC3B, FSCN1, LMNB1, RAPGEF5, S1PR1, SNRPD1, CAVIN3, GULP1, YWHAH, SEMA6A, CHD7, AURKB, COL4A2, SUZ12, SMC4, HDAC7, APOA1, CYYR1, NXT1, FAM13C, CYB5R3, CENPN, N4BP1, GARRE1, COL15A1, CLSPN, IFITM3, EMCN, PSMB10, DEK, DTL, PDE3B, KIF15, CDK2AP1, ITPRIPL1, AFAP1L1, TUBA1C, STMN1, GNAI2, CENPE, MFNG, EVL, FAM124B, NCAPG2, DPYSL3, MVB12A, ENG, MRTFB, VAV3, ARPC5L, CCNB2, ARHGEF15, FOXF1, ADGRL4, QKI, CCDC85B, TNFSF10, PTBP3, DUT, ROCK2, MAP7D3, HTRA1, RANBP1, FZD4, MEF2C, CKAP2, PDGFD, LXN, KIF5B, TPX2, MAOA, ST8SIA4, EFNA1, CDC42EP1, CARHSP1, NOTCH1, ACVRL1, SMC3, MAP1B, RASIP1, CLIC2, PRKCH, BAG3, LMO2, EGFL7, WEE1, YWHAB, NUCKS1, BUB1B, CD36, UBALD2, TUBA1B, ARHGAP18, KLF2, PFN1, NUSAP1, CENPK, RRM2, EPAS1, SEC14L1, REEP3, RACGAP1, RHOA, FABP5, KPNA2, CD99, PTMA, DLGAP5, CLEC2B, BCL6B, SPTBN1, CKS1B, MCM6, PECAM1, DTYMK, UACA, ARAP3, LPAR6, IFI6, PAM, WARS1, ECT2, GYPC, HELLS, H1-3, COL18A1, MND1, CNKSR3, KIF20A, IFITM1, SNRPB, NCKAP5, BRCA2, CCDC34, CLEC14A, GNG11, BUB1, HNRNPA3, TUBB6, HMGB2, SHE, GGH, GNG2, ITGA6, PRDX1, AFF3, NR5A2, DOCK9, UBE2S, RGCC, DIAPH3, IVNS1ABP, SIPA1, SLK, RASGRP3, PRIM1, PTPRM, KIF20B, CEP55, HMGB1, TSPAN18, ASPM, ETS1, SPARCL1, MCM4, PPP2R5A, AP1S2, IFNAR1, SSH2, RBP1, DNMT1, SAMD9, ITM2B, HEG1, CBX5, HSPA12B, MYZAP, UHRF1, ARHGDIB, CAV1, NID1, CALCRL, PRC1, CORO2B, H2AZ1, CAV2, ERG, MANSC1, PLVAP, PTPRB, TAPBP, NRM, PTTG1, RGS3, ADGRL2, CREB5, KNSTRN, MAGED2, ROBO4, PSMA7, N4BP3, KPNB1, SKA2, CNTLN, PCNA, SMC1A, ARHGEF3, YBX3, MCM7, BTBD7, SEPTIN10, SOX17, GPIHBP1, CCNA2, UBE2C, SPC24, RIPOR1, KIT, HMGB3, NCAPG, CLEC2D, DPP4, KIFC1, MBNL2, ASF1B, PALMD, CNN3, KDR, CDC42EP3, MIS18BP1, VRK1, MPZL1, RGL1, CDC25B, CALM1, MAPRE2, CD34, PLK2, TCF4, RAMP2, LDB2, PLEKHG1, PEAR1, MDK, TOP2A, HOPX, ST3GAL2, FBXO5, CTNND1, SPARC, PCLAF, H1-0, ATAD2, BIRC5, LRRC8C, USP1, NCALD, USHBP1, LBR, FILIP1, HPGD, KRT10, TUBB4B, PEA15, TM4SF1, LUZP1, SYNE2, CENPF, ZEB1, PCDH17, TRIM37, IFNGR1, PYGO2, PDGFB, DEPDC1, RNF38, HMMR, CD1D, CMTM3, PRDM1, TAMALIN, DPYSL2, TUBB, NIN, RALB, GFOD2, JCAD, TMPO, TTK, FAM110D, HSPB1, ARMCX1, KIF22

Column: 10020_2025_1266_MOESM7_ESM.xlsx-cluster13-gene
Genes (126): FKBP4, CORO1A, HSPH1, HSPD1, PMAIP1, SETX, DNAJB6, SAMSN1, SSR4, TUBA4A, PSMB8, CYTH1, GPR183, GIMAP1, HSPA8, TPM3, EIF4A1, ANKRD12, EIF3K, CD79A, EIF1, B2M, SLC5A3, PDE3B, DUSP2, GPX1, RIPOR2, AHSA1, DOCK10, ETS1, RGS1, SEPTIN6, EIF5, DDX5, CD69, SAT1, SSH2, STK17B, ARHGDIB, PFN1, REL, ZC3H10, SRSF5, CD37, METRNL, ELF1, TNFAIP3, UBN1, BTG1, SKAP1, TNFRSF1B, RACK1, LCP2, RGS2, ARPC3, GPR171, PDE4B, MPC1, KLF13, MT-ND3, PLAC8, OAZ1, CD3G, SATB1, FNBP1, SRGN, NR4A2, CACYBP, CXCR4, LDHA, SAP18, RAC2, TAGAP, FAM107B, LTB, H3-3B, CD7, IL7R, PABPC1, EZR, CD3E, GPSM3, PTPRC, IL2RG, EMP3, TAP1, ZC3HAV1, LIMD2, TPT1, PNRC1, PSMB9, CNOT6L, NFKB1, DDX21, SLC2A3, CD3D, HCST, UBE2B, HSP90AB1, PSMG4, BACH2, GMFG, PSTPIP1, HSP90AA1, BIRC3, PTPN18, PTPRCAP, CNBP, EIF3G, FYB1, CREM, ARPC1B, CD53, ODC1, PARVG, IFI16, SUB1, MAP1LC3A, UBB, ARPC2, DNAJA4, IQCN, COQ10B, LAPTM5, LCP1, SLA

Column: 10020_2025_1266_MOESM7_ESM.xlsx-cluster13-genes_no_LOC
Genes (139): ARPC1B, LCP1, SLA, SAMSN1, GMFG, UBB, RACK1, RIPOR2, EIF1, STK17B, DOCK10, HSPA8, FKBP4, GIMAP1, PSTPIP1, CD53, EIF3G, RPS23, CD3D, CD79A, EZR, MPC1, RPL17, FYB1, PSMB8, METRNL, LTB, TAP1, EIF4A1, HSP90AB1, PABPC1, SELENOK, REL, CREM, EIF5, EIF3K, SSH2, PDE4B, CD69, BIRC3, ZC3HAV1, TUBA4A, PPP1CC, IL2RG, UBN1, TNFAIP3, DNAJA4, ANKRD12, SAP18, DDX21, IQCN, SUB1, ARPC3, CD37, ETS1, SKIC8, SRSF5, PARVG, LDHA, LIMD2, MT-ND3, GIMAP5, PSMG4, SATB1, UBD, MAP1LC3A, NFKB1, BTG1, HSP90AA1, FAM107B, RPS15, H3-3B, SRGN, KLF13, COQ10B, RAC2, IL7R, SSR4, FNBP1, PTPRC, CNOT6L, PNRC1, PTPN18, RPS28, TNFRSF1B, CXCR4, CD3E, ODC1, NR4A2, GPR171, SAT1, RPL14, RGS1, CACYBP, DNAJB6, BACH2, RGS2, H2AZ2, PSMB9, DDX5, HSPD1, CD3G, IFI16, SKAP1, PDE3B, PTPRCAP, DUSP2, CORO1A, PMAIP1, SEPTIN6, CD7, ARPC2, SLC2A3, IFI27L1, UBE2B, IFITM1, TPM3, B2M, SLC5A3, PFN1, ARHGDIB, HCST, TPT1, GPSM3, SETX, GPR183, GPX1, CNBP, HSPH1, PLAC8, LAPTM5, AHSA1, EMP3, ELF1, LCP2, TAGAP, CYTH1, ZC3H10, OAZ1

Column: 10020_2025_1266_MOESM7_ESM.xlsx-cluster14-gene
Genes (384): NAP1L1, TST, SPAG17, GRTP1, AGBL2, DNAAF5, PLPPR3, FSIP1, RBL2, MYO5C, TOB1, DYDC2, SARAF, SPEF1, TPPP3, TMEM254, CCN2, RABL2B, ROPN1L, CEP112, HYDIN, PCM1, CD55, ULK4, TEKT1, DYNLRB2, IQUB, UBXN11, TSTD1, AQP4, MAL2, CSPP1, CCDC39, PRDX6, NME9, TACC2, SPEF2, ERICH2, CFAP45, TSPYL1, LDLRAD1, TSPAN19, TRIM37, ALCAM, CCP110, VMAC, RSPH14, CCDC13, INSR, MORN3, TEKT2, CCDC146, CFAP69, CFAP61, CFAP52, HIPK1, CIMAP1B, DRC2, IFT81, CKB, FAM81B, VWA3B, RIBC1, DYNLT2B, UBE2U, CFAP20, RFX2, NSUN7, FBXO15, MORN5, CFAP44, GOLGB1, TUBA4A, ZBBX, MYB, ZNF474, CCDC17, ECT2L, IFT140, NEK1, KLF5, NEDD4L, BCAS1, DNAH9, SAXO2, EMB, SPATA18, DYRK3, CDC14A, REC8, DNAH12, MEP1B, TSNAXIP1, PIH1D2, IFT43, LRRC23, WFDC2, DNAI4, SPAG6, CFAP210, WFDC3, TMEM67, CFAP251, SOX9, FOXJ1, DRC9, PRDX5, FAM227A, KRT18, LIPH, CIMIP2B, DYNLT1, FHAD1, RSPH3, VMO1, LZTFL1, WDR38, PLCH1, PROM1, STK33, TUFT1, SMPD2, IFT52, MLF1, SAXO4, CCDC181, CERKL, ODAD1, FAM149A, TOGARAM1, DNAI2, AK9, CAPSL, ZBTB44, CDKL2, EZR, DNAH10, ERICH3, ITPR2, RSPH9, CDC42EP3, CFAP263, DYNC2H1, RAMAC, ANKRD45, ADGB, VSIG8, MAPRE3, FMN1, TNFRSF6B, ODAD4, CEP290, SENP2, EPCAM, EFCAB12, FLACC1, TSGA10, ANK3, ALDH1A1, LRRC71, IZUMO4, IFT27, ENKUR, SEMA3E, EDN1, CETN2, CFAP100, TTBK2, PLTP, CFAP36, VAPA, CDH1, CAPS2, CFAP161, DEUP1, SLC5A3, DYNLL1, SPATA17, ANKRD66, DCDC2B, STX19, DNAI3, SUGP2, GALNT3, MNAT1, FAM229B, DRC3, KIF6, KCNRG, TIPE1, IFT38, PACRG, ATP6V1C2, ST6GALNAC4, AKAP14, SLC44A4, TMEM52, CCDC170, TACSTD2, LARP1B, ACSM3, CEP126, CFAP144, SPAG8, APOBEC4, RPGR, CLXN, SMIM5, S100A11, SLC26A2, TSPAN1, RPGRIP1L, DNAH7, FANK1, OSBPL3, TTC12, IQCE, LRGUK, PCNT, KIF9, FBXW9, CFAP54, IFT74, ACSL1, PIM2, SAMD15, LHB, EFHB, ITGB8, GJB7, DNAAF6, PPP2R5C, DYNLT4, RIIAD1, LMO7, AK7, YOD1, PPIL6, ALDH2, GPR155, IFT122, ATXN2, ATF3, DRC12, PON3, SPA17, CFAP47, CD9, RFX3, CLDN4, KIF3A, LRRC46, FBXO36, EFCAB11, CCDC190, ARHGEF28, IFT80, UBXN4, IFT88, DNAH11, ZC2HC1A, MORN2, UCP2, CDKL4, STMND1, JAG1, SLC16A11, TFF3, LRRC10B, PLXNB1, ZMYND10, DNAAF11, IFT57, PCNX4, TMEM212, TMEM107, CIB1, NME5, CCDC180, DSP, AKAP9, DRC11, DNAAF3, ELF3, PPFIBP2, NEK10, GLCCI1, MIA2, SNTN, FXYD3, ORMDL2, SLAIN2, DRC1, CATIP, MAK, MNS1, WDR54, NIBAN1, SRSF5, ROPN1, SPAG1, DZIP1L, CACHD1, RUVBL2, CALM2, DNAH3, ATP13A3, DRC5, EFHC1, CNTRL, DYNC2I1, TTC21A, DNAJC10, DNAJB6, ANXA1, CCDC40, SOX2, CFAP43, DNAH6, CCDC60, DNAI7, NEK11, IFT22, ZC3H14, RNF6, IFT54, CCDC81, CHCHD10, RIBC2, ODF2L, ATF5, NBEAL1, CIMAP3, PERP, LRRIQ1, CCN1, TEX9, OSCP1, EHF, HSPA4L, PLXNB2, FOXA1, CFAP70, CCDC78, DSTN, NUDC, VWA3A, CDHR4, KIF27, ARMC2, DPCD, PPME1, KRT8, PRR29, DNAH5, KIAA0825, CCNO, FSD1L, EFCAB6, TNFRSF21, ARMC3, STRBP, RSPH1, DNAAF1, PTGES3, LCA5, ANXA2, NHERF1, MBD1, ODAD2, ELOF1, DTHD1, LPCAT4, RSPH4A, ALMS1, TMC4, PRRG4, MOK, UBXN10, FAM161A, CCDC138, CALM1, DZANK1, ELF1

Column: 10020_2025_1266_MOESM7_ESM.xlsx-cluster14-genes_no_LOC
Genes (404): ROPN1, VMAC, CD9, CFAP43, SPAG1, CDKL4, AQP4, VAPA, AK9, VMO1, AK7, SOX9, DNAH10, IFT140, PLXNB2, CIB1, ARMC3, WDR54, PLCH1, KIF3A, SAXO2, AKAP9, TUBB4B, ELF1, DRC5, CAPSL, TMEM67, CCP110, SPAG17, EFCAB11, ARHGEF28, SRSF5, SLC44A4, WFDC2, ENKUR, MAPT, YOD1, PRRG4, MNS1, DNAH9, DYNC2H1, GPR155, TEKT4, KRT18, EFCAB10, MORN2, ROPN1L, TSTD1, CDH1, TACC2, ORMDL2, UBXN10, VWA3A, RSPH1, CCDC13, LZTFL1, MLF1, DTHD1, PROM1, HIPK1, LRRC10B, UBXN11, STK33, SMIM5, MAPRE3, EFCAB6, CFAP210, ODAD2, LIPH, ANXA2, FANK1, NBEAL1, DNAAF1, LRRC9, ATF5, KIF27, CLU, S100A11, DRC9, ANKRD66, WFDC3, REC8, DSTN, LPCAT4, IFT43, TSNAXIP1, CYP4B1, TEKT1, OSBPL3, MORN3, SPAG6, UCP2, CSPP1, IFT74, DNAAF11, SPATA18, ATF3, CIMIP2B, FOXA1, CD55, DNAJC10, NSUN7, ECT2L, CDC14A, LDLRAD1, CALM1, DRC3, CFAP47, CCDC138, DNAI7, CDC42EP3, FBXO15, TIPE1, CCDC17, CLXN, DYNLT1, KRT19, LRRC46, H2AJ, MEP1B, ELF3, NEK10, CETN2, SPATA17, ATP13A3, ALCAM, NUDC, DNAH5, PIH1D2, NME5, CKB, AGBL2, SLC16A11, TNFRSF21, CAPS2, CCDC181, SUGP2, CACHD1, PCNX4, PPFIBP2, TEKT2, ADGB, RSPH4A, ANKRD45, IFT27, CFAP70, CCDC180, CRIM1, NEK11, RFX3, PTGES3, RSPH3, HYDIN, UBXN4, CFAP251, DNAH11, CXCL17, IFT57, KIAA0825, TMEM52, CFAP69, EPCAM, EMB, CFAP144, PRR29, RFX2, DSP, TTC12, NIBAN1, LRRC23, CERKL, PRDX6, ANK3, DNAH12, ITPR2, DNAAF5, TRIM37, FHAD1, FSD1L, MAL2, GJB7, PLPPR3, FBXO36, CCDC170, STMND1, BCAS1, TSPAN19, STRBP, ELOF1, TST, IFT88, MYO5C, SARAF, LRRC71, SEC14L3, KIF6, ALDH3B1, DCDC1, SOX2, DYNC2I1, DZANK1, PCM1, DPCD, CDKL2, CFAP20, CFAP46, JAG1, OSCP1, RBL2, PON3, DNAJB6, IFT22, SNTN, FAM81B, LRGUK, RPGR, ALMS1, ANXA1, PLTP, RIIAD1, CCDC81, VWA3B, KRT8, CCN2, IFT38, CALM2, CEP290, ZNF474, CCDC146, PLXNB1, CCN1, IFT54, KLF5, GOLGB1, RIBC1, NEDD4L, SCGB2A2, SMPD2, DCDC2B, DNAAF6, ZC3H14, IFT80, DRC12, TACC3, DNAI2, PCNT, DYNLL1, TUFT1, CFAP54, CIMAP1B, DZIP1L, KIF9, FAM149A, TEX9, DYNLRB2, TPPP3, AKAP14, DYRK3, MORN5, PACRG, CLDN4, SENP2, TMT1A, EDN1, ZMYND10, SPEF1, EHF, GLCCI1, RUVBL2, TTC21A, TNFRSF6B, ALDH1A1, MIA2, FMN1, PPME1, FXYD3, RNF6, EFCAB12, DNAI3, ERICH2, CCDC40, TMEM212, ZBTB44, SLC5A3, CFAP263, TOB1, GRTP1, CATIP, PRDX5, CCDC78, TMEM107, CEP126, CCDC190, HSPA4L, DYNLT2B, ANXA8, UBE2U, PERP, DNAI4, SPAG8, ERICH3, FSIP1, FAM229B, FAM161A, ALDH2, EZR, CFAP52, TMC4, NAP1L1, CCDC39, RSPH14, PIM2, IZUMO4, SLAIN2, SAXO4, TSPYL1, FLACC1, MYB, SPEF2, CFAP61, ULK4, PPP2R5C, SEMA3E, ZBBX, IFT81, VSIG8, DNAH7, CFAP36, ACSL1, TTBK2, FAM227A, CEP112, EFHC1, CNTRL, MBD1, TSPAN1, NME9, GALNT3, IFT122, CCDC60, WDR38, IFT52, APOBEC4, NEK1, CFAP44, LMO7, CFAP161, EFHB, ITGB8, DYDC2, KCNRG, STX19, NHERF1, CDHR4, LRRIQ1, DNAH6, DRC1, INSR, DNAAF3, SPA17, IQUB, IQCE, RABL2B, CHCHD10, TOGARAM1, ODAD1, LCA5, DRC2, DRC11, ATXN2, PPIL6, LARP1B, ACSM3, FOXJ1, DYNLT4, TFF3, ARMC2, DNAH3, ST6GALNAC4, MAK, RSPH9, MNAT1, RIBC2, ZC2HC1A, RPGRIP1L, FBXW9, DEUP1, RAMAC, SLC26A2, ODF2L, CCNO, CCDC30, ODAD4, TUBA4A, TMEM254, TACSTD2, ATP6V1C2, CFAP100, MOK, SAMD15, TSGA10, CIMAP3, CFAP45, LHB

Column: 10020_2025_1266_MOESM7_ESM.xlsx-cluster15-gene
Genes (39): CAPN6, GSTM3, ST13, EEF1B2, FTH1, EIF3M, HMGN2, SEC61B, EIF3E, ZC3H10, NACA, SERF2, EEF1G, PFDN5, LGALS1, MEOX2, TPT1, RBP1, H3-3A, XTBD1, IGF2, OST4, PKIG, MGP, SUMO2, TAGLN2, ATP5MG, VIM, CA3, PPP1R14A, CIRBP, UQCRH, APOE, GNG11, AP2S1, SEPTIN7, GABARAP, TMSB4X, TCF21

Column: 10020_2025_1266_MOESM7_ESM.xlsx-cluster15-genes_no_LOC
Genes (46): OST4, RPL27A, H3-3A, TMSB4X, TPT1, CA3, XTBD1, PFDN5, AP2S1, ST13, EIF3E, MEOX2, GSTM3, UBL5, SEPTIN7, TCF21, FTH1, RBP1, GSTM1, ZC3H10, RPS23, ATP5MG, UQCRH, GNG11, EEF1G, RPL14, LGALS1, VIM, IGF2, SUMO2, SEC61B, PKIG, EIF3M, HMGN2, GABARAP, PPP1R14A, TAGLN2, APOE, UQCR10, SERF2, NACA, RPS28, CIRBP, EEF1B2, MGP, CAPN6

Column: 10020_2025_1266_MOESM7_ESM.xlsx-cluster16-gene
Genes (159): EPSTI1, MEF2C, LYST, BLNK, METRNL, CDK2AP2, PSMB9, EIF4A1, HSPD1, EIF5, STK17A, TPM3, PTGES3, VPREB3, BANK1, DNAJA4, PTPRCAP, CYTH1, TNFRSF1B, GPX1, UGCG, ANKRD12, GPSM3, RALGPS2, DOCK2, C1GALT1, CTSS, CORO1A, LIMD2, HSPH1, MPC1, FOXP1, CD79A, NFKBID, TRAF5, ODC1, HMGCR, MAP3K2, CYFIP2, TNFRSF13C, SAT1, FCMR, NR4A3, CD37, SOAT1, BBC3, NDEL1, LTB, TAGAP, HNRNPAB, RUNX3, NR4A2, CXCR4, HIVEP3, BTG1, FAM107B, FYRD1, BCL2L15, TUBA4A, PTPN1, REL, BCLAF1, SSR4, DDIT4, IFI16, SRSF5, PTPRC, SDE2, CREM, RIPOR2, PTPN2, ELL2, PIK3AP1, HS3ST1, HSPA8, CD83, SLC5A3, PXDC1, H3-3B, FKBP4, DENND4A, BCL2L11, UBE2B, SERP1, BCL2A1, BAG2, ARHGDIB, NFKBIE, CYBB, PMAIP1, DNAJB6, APBB1IP, PDCD4, MAPRE1, HMGB2, PTPN6, PSMB8, CDKN2D, SAP18, CD79B, SP140, RAC2, CCT2, ARPC1B, MS4A1, CCR7, SEPTIN6, ARPC2, PTGER4, HSP90AA1, BCL10, NFKB1, LCP1, B2M, LYN, RAP1B, DUSP2, CD74, HCST, JMJD1C, AHSA1, DUSP5, PDE4B, JCHAIN, LAPTM5, CACYBP, EZR, CD53, ZNF706, MAN2B1, CHORDC1, LDHA, PLAC8, LY86, GMFG, SPIB, HSPA4, GPBP1, GPR183, BIRC3, GCNT4, DDIT3, GRB2, OAZ1, ARPC3, POMP, PABPC1, FNBP1, ATF4, NUDC, ELF1, CCT5, NME2, EIF1, HSP90AB1, IL2RG, COQ10B, DDX21, SRGN

Column: 10020_2025_1266_MOESM7_ESM.xlsx-cluster16-genes_no_LOC
Genes (171): AHSA1, CYP51A1, ARPC1B, CDKN2D, HNRNPAB, UBE2B, CXCR4, HLA-DOB, BCLAF1, FCMR, HSPA8, FOXP1, ARHGDIB, BCL2L11, SLC5A3, PTPN6, COQ10B, DNAJB6, PTPN1, SAP18, LYN, FNBP1, SERP1, HIVEP3, HMGCR, OAZ1, RALGPS2, DUSP2, BCL2L15, HMGB2, DDIT4, PXDC1, TRAF5, FYRD1, NDEL1, PDCD4, GMFG, NFKB1, PTPRCAP, PIK3AP1, DUSP5, NFKBID, CYBA, PABPC1, IFI27L1, HLA-DOA, ATF4, RIPOR2, SAT1, NR4A2, NR4A3, C1GALT1, POMP, CORO1A, SPIB, DDIT3, MEF2C, PTPN2, CD53, MAPRE1, JMJD1C, BAG2, NFKBIE, PSMB8, ELF1, MS4A1, CYBB, HSP90AA1, B2M, GCNT4, GPR183, ZNF706, CD74, HS3ST1, PSMB9, CREM, GRB2, PMAIP1, PTGES3, CD37, NME2, BANK1, SRGN, TPM3, RPS23, REL, ANKRD12, HSPH1, EIF5, SSR4, LAPTM5, BCL10, CHORDC1, LIMD2, GPSM3, DDX21, METRNL, BIRC3, PLAC8, CCT2, LTB, MPC1, ODC1, EIF4A1, IFI16, PDE4B, CCR7, CD79B, LY86, TAGAP, CYTH1, ARPC3, STK17A, CCT5, IL2RG, MAN2B1, BBC3, SP140, CD79A, CACYBP, EZR, SOAT1, CYFIP2, SELENOK, APBB1IP, RAP1B, ARPC2, NUDC, EIF1, TNFRSF1B, SEPTIN6, HSPD1, HCST, HLA-DMB, PTPRC, GPBP1, LCP1, LYST, CDK2AP2, MAP3K2, HSP90AB1, TUBA4A, FAM107B, H2AZ2, DENND4A, PTGER4, BCL2A1, BLNK, EPSTI1, BTG1, UBD, VPREB3, CD83, LDHA, CTSS, HLA-DMA, HSPA4, RAC2, ELL2, GPX1, SDE2, DNAJA4, FKBP4, H3-3B, JCHAIN, DOCK2, RUNX3, TNFRSF13C, UGCG, SRSF5, PYCARD

Column: 10020_2025_1266_MOESM7_ESM.xlsx-cluster17-gene
Genes (235): PRKCZ, CCL21, COL18A1, GUSB, FLT4, LAP3, VAV3, MAP4K2, EMP1, APPL2, SCARF1, LAMA4, TCEA2, RASIP1, CDH5, IGFBP5, PKHD1L1, EGFL7, PDLIM4, ITGA9, ECSCR, PPFIBP1, MARCKSL1, FOXO1, TIPE3, GLUL, RGL1, SNTB2, RAMP2, RAB11A, ZFPM2, CLEC3B, THSD1, CTSK, GALNT1, SRA1, PECAM1, GJA4, CNRIP1, LMO2, MAN1A1, SLC38A2, RAB11FIP3, SEMA6A, RTN4, PDLIM1, FLNC, PTN, GRB10, MUSTN1, S100A10, TCN2, UBTD1, AKAP12, FSCN1, MANSC1, VAT1, S1PR1, PIEZO1, MDFIC, PAM, CCDC88A, CD200, CHST7, APP, GLTP, EPB41L2, FAM222B, FABP5, PYGO2, LMCD1, SNX2, SFRP1, LAPTM5, SLC41A1, PLSCR4, CCDC80, ZEB1, HYAL2, TSPAN18, ANKRD55, REEP3, SEMA3D, ETS1, DTX1, MYZAP, IGFBP7, HOXD9, MMRN1, SOX4, THY1, MDK, IPO11, FTH1, TSPAN14, ADD3, SYNE1, CALML4, LAMB1, NUDT4, DOCK6, DIO1, NTAN1, RILPL2, RHOJ, YPEL2, WLS, KLF6, NXN, ARRB1, TMOD2, PTPRB, TM4SF1, CD9, PARD6G, CEP85L, MAP1B, TGFB1, NQO2, FGL2, DPYSL3, GCNT2, FAM107B, BTBD3, PNOC, FLI1, RASSF9, DOCK9, PTX3, PEAR1, GPM6A, KLHL4, TRIB2, GPSM3, LTBP1, PROX1, UTRN, ADIRF, TCEAL4, NFAT5, WNK1, ETHE1, B4GALT6, TSHZ2, KLF2, YWHAH, ADAM10, KDR, BZW1, ITGB4, CDC42EP5, RALGAPA2, GYPC, TSPAN5, DAB2, VIM, NRP2, TIMP2, ARL4A, PELI2, GNAI2, CTSB, PTPRE, FILIP1L, RELN, HHEX, CNN3, KLHL3, KTN1, SHE, GNG11, F8, MAOA, KCTD12, MDFI, RNF38, RASGRP3, TPM3, ELN, HOMER3, LAYN, S100A16, ANXA2, EHD4, ADGRL4, ITGA6, MAP3K1, CAVIN3, USP31, IGF1, MARCKS, TFPI, PTPN14, MAGI1, GJA1, CALM1, GDPD3, GSTP1, NR2F2, ELOVL7, IL7, TBC1D4, NR2F1, PROCR, CAVIN2, RALB, CARD10, EPHB4, FOXC1, LYVE1, GPX1, USHBP1, ELK3, TFPI2, TMEM123, KHDRBS3, LMBR1, RALGDS, CORO1C, CNKSR3, ALDH2, TIMP1, YES1, FNDC5, CLDN11, NPDC1, FAM43A, NOTCH1, WWTR1, TXNDC5, FAM174B, DAP, MGST2, PCSK6, SMAD1

Column: 10020_2025_1266_MOESM7_ESM.xlsx-cluster17-genes_no_LOC
Genes (251): ITGA6, PELI2, RGL1, MUSTN1, RASGRP3, PRKCZ, GSTP1, REEP3, IL7, SEMA3D, TBC1D9, TFPI2, GUSB, NUDT4, MAP4K2, FAM43A, GLTP, TCEA2, PDLIM4, FOXC1, CDC42EP5, LMO2, ETHE1, FABP5, PROX1, IPO11, MANSC1, GNG12, PTPRE, TBC1D4, FAM174B, HOMER3, FGL2, LYVE1, FXYD6, TXNDC5, CARD10, SRA1, TIMP2, NXN, VAV3, KCTD12, PTPN14, TCEAL4, LAMB1, THY1, CLU, UTRN, ADAM10, FILIP1L, PARD6G, PTX3, KDR, TSPAN5, TIMP1, APP, IGFBP7, ARRB1, WNK1, PLSCR4, EPB41L2, PPFIBP1, GPM6A, TSPAN18, GJA1, RALGDS, FAM222B, KLHL3, MAP1B, RNF38, RAB11FIP3, HOXD9, ZEB1, GLUL, SNTB2, DTX1, IGF1, LAYN, ARL4A, TM4SF1, ATP5F1E, LAMA4, VIM, CAVIN3, TMEM123, FNDC5, SOX4, CDH5, MDFIC, CAVIN2, SCARF1, ELOVL7, CALML4, IFI27L1, MAGI1, CNRIP1, ELK3, ETS1, S100A16, PECAM1, MYZAP, RHOJ, DIO1, KLF2, MMRN1, VAT1, ITGA9, NFAT5, GPX1, CNKSR3, SHE, MAGED4, NRP2, EMP1, TGFB1, UBTD1, RASIP1, KTN1, CSGALNACT1, GNG11, ELN, EPHB4, AKAP12, MARCKS, LMCD1, GDPD3, MAP3K1, TCN2, ANXA2, CHST7, BTBD3, MT2A, ZFPM2, TIPE3, FSCN1, HHEX, SLAMF9, NSG1, LMBR1, DOCK6, TRIB2, MDFI, RASSF9, B4GALT6, MAN1A1, GJA4, FLI1, PKHD1L1, EGFL7, PYGO2, DPYSL3, PNOC, IGFBP5, FTH1, FOXO1, PDLIM1, WLS, RILPL2, S100A10, GYPC, RTN4, COL18A1, YPEL2, LAPTM5, PIEZO1, NTAN1, ITGB4, GPSM3, PEAR1, CORO1C, MDK, ADGRL4, CCL21, RAMP2, MGST2, MARCKSL1, PCSK6, CCDC80, GRB10, NR2F1, NOTCH1, CEP85L, CD200, TFPI, DAP, CCDC88A, CTSB, YWHAH, FAM107B, ANKRD55, SMAD1, SFRP1, CLEC3B, CD9, FLT4, RELN, CYBA, CRIM1, BZW1, KLHL4, ADD3, CNN3, RALB, CLDN11, SYNE1, USHBP1, NQO2, CTSK, ADIRF, DAB2, TMOD2, SEMA6A, THSD1, TPM3, APOA1, SLC41A1, SNX2, ECSCR, RAB11A, KLF6, KHDRBS3, NR2F2, CALM1, HYAL2, LTBP1, YES1, GALNT1, NPDC1, GNAI2, S1PR1, PROCR, PTPRB, RALGAPA2, EHD4, PTN, MAOA, TSPAN14, LAP3, ALDH2, PAM, TSHZ2, SLC38A2, FLNC, GCNT2, F8, STAB1, DOCK9, WWTR1, TUBA1A, APPL2, USP31

Column: 10020_2025_1266_MOESM8_ESM.xlsx-cluster0-gene
Genes (155): CLDN6, LRRFIP1, PDPN, PAWR, ABRACL, AP1M2, MYOF, KCNK1, PPDPF, CDH3, PCSK1N, MGST1, PPP1R3B, PRRG4, FTL, KRT18, ANXA1, CDH1, ATP5MC2, DSG2, HES1, CREM, PRSS35, LMO7, KLF5, DSP, SRSF3, TJP1, PRSS22, LMNA, PARD6B, BEX2, RACK1, ODC1, MARCKSL1, HERPUD1, SDC4, DUSP5, PERP, S100A10, BEX5, CNMD, SERTAD1, TNFRSF12A, CDO1, ERRFI1, FOXA2, NKX2-1, WFDC2, NEDD4L, ELF3, ANXA2, TACSTD2, RCN2, S100A11, GSTT2B, THBS1, TM4SF1, SHTN1, EZR, FOXA1, CCN2, CRLF1, TRAF4, LAMP3, CTNNAL1, SRSF5, MANF, YOD1, MECOM, CSRP2, PHLDA1, FRAT2, AMOTL2, TSPAN13, TMEM238, SPINT2, ETV5, CXADR, ATP1B1, HOOK1, SERP1, HBEGF, ALCAM, TSTD1, SFTA2, HSPA5, PEBP4, DDX5, PNP, KIAA1217, IRX5, ARG2, PHACTR4, CFI, RCAN1, ATF3, SLC34A2, VEPH1, CCN1, KRT8, PLEKHB1, MME, YBX1, DMD, PRDX6, HPCAL1, LGALS3, KRT7, FAM149A, EML4, PTPRF, MAL2, IGFBP2, NR4A2, CLDN4, ANXA3, SOX9, EPDR1, ACTG1, LAMA3, DSTN, TFF3, FOXP2, GPRC5A, ATF4, SLC12A2, TST, LRRK2, AGER, ANKRD29, SERTM1, EPCAM, SCG5, SOX5, SFTPC, MPZL2, BASP1, TMEM50B, TMEM59L, CD24, REL, TIPARP, IRX1, STMN1, CADM1, EDN1, SLC38A2, EIF5, CD9, CLDN7, F11R, SEMA3E, TUFT1, OCLN

Column: 10020_2025_1266_MOESM8_ESM.xlsx-cluster0-genes_no_LOC
Genes (163): ELF3, IRX2, GPRC5A, CD9, CSRP2, FTL, YBX1, THBS1, ATF3, PDPN, SDC4, CADM1, PNP, BEX2, GNAS, SERTM1, TSPAN13, F11R, KLF5, PCSK1N, CDH3, SFTPC, PEBP4, PRSS22, LMO7, SELENOK, HBEGF, SOX5, NKX2-1, ERRFI1, PLEKHB1, EDN1, CTNNAL1, LRRFIP1, HPCAL1, ANXA3, MYOF, KRT7, TUFT1, PHLDA1, OCLN, HOOK1, HES1, TMEM238, CYP1B1, LAMP3, SEMA3E, TJP1, KRT19, PPDPF, DMD, CDH1, CFI, PPP1R3B, FOXA1, PLAAT3, S100A10, EML4, ANXA1, SERTAD1, TMEM50B, FOXP2, ARG2, MME, CLU, RACK1, DDX5, KRT18, DUSP5, HERPUD1, SRSF5, KCNK1, S100A11, CREM, KIAA1217, SLC34A2, BEX5, RCAN1, NEDD4L, TFF3, TMEM59L, DSP, ETV5, ABRACL, EIF5, SHTN1, NR4A2, CDO1, ATP1B1, CD24, DSG2, BCAM, PAWR, TIPARP, BASP1, VEPH1, ACTG1, RCN2, TST, IRX1, CLDN7, MPZL2, ANKRD29, SOX9, ALCAM, IGFBP2, TRAF4, LAMA3, LRRK2, HSPA5, AP1M2, CCN2, CXADR, WFDC2, CRLF1, SCG5, MAL2, PRRG4, SLC12A2, SERP1, REL, ATF4, TNFRSF12A, LGALS3, FRAT2, LMNA, TSTD1, TACSTD2, PARD6B, KRT8, PERP, DSTN, PTPRF, IRX5, SPINT2, PRDX6, ODC1, PRSS35, TM4SF1, MANF, ANXA2, CLDN4, EZR, AMOTL2, MGST1, SRSF3, CCN1, AGER, CNMD, STMN1, YOD1, GSTT2B, SLC38A2, CLDN6, MARCKSL1, FOXA2, FAM149A, SFTA2, ATP5MC2, EPCAM, PHACTR4, MECOM, EPDR1

Column: 10020_2025_1266_MOESM8_ESM.xlsx-cluster1-gene
Genes (40): TCF21, NEXN, RUNX1T1, EVA1B, COLEC12, ZEB2, GNG11, SELENOP, MEOX2, PLPP3, CA3, IGF2, PIEZO2, SVEP1, PTPRD, COL6A3, CCND1, MARCKS, OGN, COL1A2, COL3A1, AKAP12, GPC3, PCOLCE2, IL33, PMP22, LIMCH1, EDNRA, FN1, VCAN, APOE, HHIP, COL1A1, PPP1R14A, SEPTIN11, PHEX, CELF2, CAPN6, MACF1, COL5A2

Column: 10020_2025_1266_MOESM8_ESM.xlsx-cluster1-genes_no_LOC
Genes (41): LIMCH1, GNG11, GPC3, FN1, CCND1, PMP22, PLPP3, PHEX, APOE, SVEP1, CELF2, PCOLCE2, EDNRA, PIEZO2, SELENOP, TCF21, CA3, RUNX1T1, PPP1R14A, GSTM1, MARCKS, IGF2, MEOX2, HHIP, SEPTIN11, EVA1B, COL5A2, NEXN, AKAP12, COL1A2, VCAN, ZEB2, COL3A1, IL33, PTPRD, COL6A3, MACF1, COL1A1, OGN, CAPN6, COLEC12

Column: 10020_2025_1266_MOESM8_ESM.xlsx-cluster2-gene; 10020_2025_1266_MOESM8_ESM.xlsx-cluster2-genes_no_LOC
Genes (19): FN1, SLC2A3, COL6A3, PPP1R14A, HSPH1, APOE, AKAP12, KLF10, PHEX, NFKBIZ, CA3, JUNB, HSP90AA1, VCAN, NFKBIA, OGN, PMP22, COL3A1, HSPA8

Column: 10020_2025_1266_MOESM8_ESM.xlsx-cluster3-gene; 10020_2025_1266_MOESM8_ESM.xlsx-cluster3-genes_no_LOC
Genes (20): FSTL1, DCN, HSPH1, PID1, SERPINE2, ROBO2, RYR2, EFEMP1, NR2F1, CDH13, CD44, PDGFRA, ATP2B1, SPRY1, IGF2, ABI3BP, TGFBI, TGFBR3, SDC2, SEMA3C
